Paper: PMC12021041 (part 7 of 8)
Gene lists read by software from the paper's tables and supplementary files (Rummagene). Names were converted to human gene symbols, whatever the organism studied; row order is not kept.

Column: ADVS-12-2413819-s001.xlsx-Spleen-gene
Genes (1897): MVB12B, HSPA14, EMC9, TMEM208, EIF4EBP1, PRDX5, HIRIP3, NFIL3, DDX54, MRI1, FOS, FES, TNRC6B, EXOSC8, ARL1, CTSZ, MARCKS, CDKN3, EEF1B2, LACTB, SLC35C1, SNRPB2, PRC1, SORL1, APBB1IP, VRK1, BMP2K, GDI2, CD300LF, ATAD2, SLPI, HPF1, SSRP1, UBXN4, BLNK, GRN, ANP32E, ACAP2, GRK3, STAP1, PTGDR, CKS2, TRIP13, ATP5PB, PSMA5, PAM, NCOR1, HMOX1, CADPS2, RIPOR2, TRIP11, TBC1D5, GCNT3, RARS1, NSMCE2, PPID, CENPC, RBM39, FBXO9, HDAC7, ARHGDIB, CDK1, EXOSC4, CANX, SLC16A3, NOLC1, SRP19, TCP1, SDK1, SLA2, PMPCA, CNPY3, IKZF2, TOP1, SRRT, WRNIP1, PSMB10, CBX3, KIF23, PSMC2, EEF1G, PGM1, CALR, KMT2E, NUP88, SLAMF8, CETN3, WIPF1, PDS5B, SLC7A7, LRPPRC, MED24, CD160, SYTL3, DYM, POLB, PRR5L, AASDH, RGL2, FNDC3A, TGFBI, RPS26, NUSAP1, DERA, EGLN1, TUBB2A, CENPF, UBA52, ZMYND8, RAB2A, ILF2, SEL1L3, PPP1R12C, NABP1, PSMD14, SSTR3, SAFB, SCAF11, NUDT2, RFC4, ZBTB18, PPP2R1B, CXCR4, RER1, UBL7, LIMD2, LIG1, XRCC6, UCHL5, ST3GAL5, APMAP, TMEM165, RPL29, MOGS, PSIP1, CLINT1, DDX10, RPL37, SH2D1A, PLAGL1, YWHAH, CMC2, WDR43, TUBA1B, SRSF6, TREM1, EIF2S2, PRKAR2B, OSBPL9, WAPL, CLEC12A, TCF3, ADK, PFDN1, RASA3, HSPH1, DEK, STARD10, TXNL1, DPYD, SP100, IPO5, STX7, CD3D, DPP6, SLMAP, LAMP2, HLA-DMA, EVI2B, PRELID1, WDFY4, DOCK10, CAP1, CCT7, SMS, EAF2, VARS1, CYP51A1, VSIR, BRD9, CD84, DISC1, SEC11C, RTCA, NDUFS2, FAM117A, RAE1, MRPL30, CTSS, LTB, CLIP1, NCOA7, NEK2, MCM3, POLR2H, SRSF3, KLRB1, CHST11, CNBP, TRAPPC3, MAD2L1BP, PRKAG2, GPR55, NENF, BUB3, CCPG1, ITGAE, AVEN, ACTN1, HNRNPF, NDUFS5, ACTR8, RBBP8, UBFD1, KARS1, FEN1, ACAT2, SH3BP1, PMS1, EIF4G3, CFDP1, CD74, BNIP2, CRTAM, FCRL1, SLC23A1, INPP5D, VDAC2, MMADHC, TXK, RPS2, TMED7, CCDC93, EZH2, PIK3CB, BLVRB, SPMIP11, ALDOA, LLPH, LAP3, RGS5, TNFRSF18, EDF1, EMP3, ICAM3, NLRC4, TIMM50, CSE1L, ECHDC2, CHPT1, ERC1, DUSP2, GNPAT, SDCCAG8, HPRT1, CENPI, DNAJC19, BNIP3L, PHPT1, SMC2, FGD2, ATP5MC3, SGO2, BRD3, POLA2, CCDC134, RCC1, PIK3R1, EIF3K, ADGRE5, PLK1, DNAJA1, UBB, MECR, ECPAS, NCAPG, PIN4, LAMTOR5, GALE, CLEC9A, CPVL, NPC2, COL19A1, NOP58, PFDN6, UQCC5, STMN1, MDH2, TPR, ARF6, PRKAR1A, HSPB1, RAB5C, TIMM13, SELENOF, LY86, UPF2, ZMPSTE24, PDE4D, SLC46A3, LAMTOR4, MRPS23, HMGB3, EMG1, DEPDC1B, CCNI, CDC42, CYB5R4, SF3B3, MORF4L2, NOP16, YJEFN3, VAT1, DRAM2, SEC13, CLNS1A, PID1, IDH2, ME2, RFC2, DLGAP5, EGR1, PYCR1, SET, BTF3, AHSA1, SLC43A1, LYST, LGALS1, EMB, RBPJ, GLRX3, EIF3J, CD81, CYRIB, POC1A, SLC35B2, KLRD1, NLRP1, SLC12A9, GNL2, ARF4, CNIH4, ACP1, NUP205, H2AC20, MTCH2, CAST, ALDH2, VDAC1, SUB1, GADD45B, ELAVL1, RPL26, KNTC1, NUCKS1, EDEM3, PSMG4, CDC20, SNRPB, ATP2B1, LSM8, ETF1, GNA15, SDF2L1, DDX5, BUB1B, SUCLG2, NUDCD2, HDAC1, RANGAP1, GMDS, FAR2, COPE, EXO1, ARF3, DNAJB11, PCCB, LTF, NEDD8, FXYD6, COPS9, ROMO1, ESF1, LCP1, NUB1, MGME1, BANK1, IFITM5, EIF1B, ZNRF2, SKAP2, MTHFD1, SLC25A5, PRXL2A, UGGT1, MICU2, KIF22, RNASEH2B, DGKZ, ERCC6L2, SMIM10L1, RAB1A, SYPL1, CD79B, MRPL57, STBD1, PROM1, FBXL5, SNF8, RPL19, COPS3, VPS26B, CD19, ARHGAP30, TCF19, CHST2, MAFB, PHB1, CCR2, PSMA2, UCHL3, HCLS1, TSPO, APLP2, PPP1CC, IL10RB, JMJD1C, RPL22, NUDC, HTATIP2, TIMELESS, PTPRC, HDHD3, GZMM, WAS, FBXO33, MAPRE1, CHCHD7, NDUFA10, CBX5, PRPF40A, HSP90B1, RCC2, CSTA, CENPW, TLNRD1, NHP2, TAGLN2, SLC49A3, LY75, CORT, EIF3A, ABCA6, GZMA, SLIRP, CST7, ATP5PD, ALAS1, MECOM, CLTC, BLVRA, CRYBB1, RPS10, UBE2F, PTPRCAP, HMMR, KMT2C, MRPL51, PTGES3, NCAPD2, BCL3, SAE1, DNAJC13, UMPS, SLX9, HVCN1, PABPN1, BTD, FABP5, SNRPC, GANAB, OGFOD3, AFF3, GTF3A, MBTPS1, PSMA4, EIF3D, TSPAN13, DPM3, CAPN2, CDK2AP2, KIF2C, NDUFB11, STAT1, BPI, BCAP31, CENPX, HSPA4, SRM, FAM3C, HSPA6, MBOAT7, RPL35A, PAPSS1, WRAP73, SLCO4C1, KNL1, CD3G, ATG3, SLC4A7, XPC, ARRB1, ZYX, TPST2, STK38, GADD45A, TCF7L2, MICOS13, PIGT, GALK2, LSM5, SDHB, SSR2, EIF4G1, RBBP4, NDUFB6, ATP6AP2, CAPNS1, NFE2L2, P4HA1, ALOX5AP, PLPP3, GLO1, COX5B, FUCA1, NMI, GCA, RGS1, HEBP1, RAB31, SLC33A1, SYS1, ATOSA, LAMTOR2, MAN1A2, CHEK2, SF3B1, ACOT13, TM9SF4, KIF20B, CALM3, MPZL3, FANCA, PTPMT1, WASHC3, MELK, DPY30, ARAP1, RPS6, GMPPB, LAMP1, P4HB, PRADC1, SATB1, BCKDHA, CHID1, BCL6, FMNL2, PARVB, TEX14, ALG12, CBL, SDCBP, PTPRH, EMC7, PIK3CG, SNRPD3, CKAP4, KGD4, AK2, FYB1, CKS1B, COX17, MFF, SEC61G, CORO1B, PDLIM2, MNDA, ARHGAP45, RGS10, NDUFA1, LCP2, FRMD4A, FSCN1, FGL2, P2RY13, ALG3, MSH6, FERMT3, ATG16L2, VKORC1, YIPF4, TUBA1C, DDX55, OAZ1, UBXN1, TMEM59, DPAGT1, WDR77, LBR, HDAC9, MAF, PRPF38A, SFT2D2, ACAT1, TSFM, DNAJB9, FLNA, IER2, RPL36, CMTM7, HNRNPR, MRPS11, PRPS1, PIAS2, SPC25, MANF, CDC42BPG, RPL13A, AKR1A1, CAPZB, NEU1, NKG7, CCDC47, SYVN1, KIF18A, ADIPOR1, DNTT, GTF2A2, PTDSS2, LDHA, EEF2, PIGU, GSN, KIF11, ARHGDIA, RGS2, RPS13, TMEM258, MYCBP2, CDC123, SEL1L, GOLM1, PRF1, TRAM2, RNASEH2A, IFI30, HNRNPDL, OGA, CCT6A, ENOPH1, SLC39A10, CCAR1, PABPC1, HNRNPA1, OSGEP, IER3, CDCA3, ST13, EIF3M, GYG1, MTHFD2, FABP3, MYADM, CDCA4, CTSB, SURF4, PLCG2, UQCRC1, BICDL2, AUP1, FAM133B, RPS9, RPLP2, RANBP1, ST6GAL1, GPRIN3, TIMP2, MRPL24, TBC1D23, CMIP, ARFGEF1, PLXND1, PLXDC2, NDUFS4, FOXP1, NAV1, KPNB1, ATP6V1G1, SCFD1, IFNGR1, RPL13, MRPL37, HSD17B10, TOX, UCP2, RABAC1, PYGL, CCNB1, RPL27, ZNF326, MACROH2A1, LUC7L3, CCSER1, SERPINE2, PRKD3, UFC1, COX5A, DDX42, TMEM33, PSMA6, UBE2K, DNM2, EIF4G2, CNIH1, HP1BP3, TLN1, SEPTIN9, STARD3NL, PIP4K2A, MESD, GLB1, PIM2, CTDNEP1, ARPC3, PDE3B, POP4, LSM3, VBP1, C6orf62, C16orf54, GNL3, NISCH, RUVBL2, MARCKSL1, NDUFAF6, NCAPG2, MGAT5, RNF167, TPT1, HNRNPUL1, OAF, CD68, E2F8, NFKBIA, ARPC5, GPATCH4, PDIA5, POLR2G, CENPM, ARL3, NNT, VCAN, COX4I1, PLEKHA1, MPO, PPA1, DSN1, NOP56, DHRS7, SMC4, TOR1A, NDUFB4, ZW10, VCP, FYN, RPS19, SIL1, QPCTL, RILPL2, GSTO1, VAPA, PPP2CA, PDCL3, MRPL48, UNC93B1, HM13, TACC3, ARSA, YIPF2, NFKB1, TK1, MPHOSPH6, CD63, MRPL16, LBHD1, ATP5F1A, XPO1, NDUFA5, TRA2B, FAM220A, RNASET2, AZU1, ATF7IP, SYK, TUBA4A, H2AZ2, SMAP2, SESN1, CTSW, IER3IP1, PKM, LST1, IMPDH2, NUS1, SF3B6, PFDN2, SRI, FKBP3, GCKR, MIER1, PPP1R15A, PRIM1, CHN1, PRDX2, S100A6, KDELR2, PSMB9, FUT8, NCKAP1L, RPA3, EZR, SIRT7, CYRIA, PRKCB, PSPH, SWAP70, ITSN2, TM9SF1, OSCAR, MRPL2, MAD2L1, SRPRB, QPCT, ELK4, SNRPA, PSAP, NUP85, GFOD1, TPX2, AGPAT2, USP7, JTB, SLC39A1, GNG2, CYC1, NT5C2, EIF1AX, QARS1, STARD13, IMPA2, MS4A3, POU2F2, PPP1R18, FLOT1, XG, SNX5, SLC49A4, ATP1B3, VPS13C, TUBB4B, CRELD2, PPP2CB, ZC3H10, ATP2A2, CYP27A1, BUD23, NASP, HMGN3, THOC7, ACOT8, PIK3CD, KIAA2013, GPI, APEX1, RBM17, KYNU, WASHC5, C1QBP, MVP, NUCLEOLIN, TIFA, TOPBP1, CKAP2L, SPC24, C5AR1, PITPNC1, ADRM1, NUCB2, PGP, ADISSP, MTFR2, COQ7, THADA, LMNB1, MT3, HDGF, RAB14, MAML2, PDCD6IP, TMEM163, CTSH, ANXA6, ETV6, ERGIC2, STMP1, GRPEL1, CCDC88A, HNRNPK, HNRNPM, CLIC1, UBE2T, ADA, TMC6, NT5DC2, BTK, CSF1R, NCF4, TXNDC17, SRP14, PRKCQ, CLPTM1L, PHGDH, GPHN, SNX32, HSCB, TMEM147, HAUS5, PCYT1A, PRDM1, XBP1, CDK4, UBE2D2, METAP1, RALA, PPM1A, GPCPD1, RPS12, SON, DAGLB, EIF5B, EIF6, MRTO4, UFD1, GLA, CYBA, PSMB6, BTG1, PEX11A, TOR3A, CORO1A, SSR1, TYMS, FBL, MAT2B, ERP44, RALGPS2, PTPN22, RPS27L, CEP128, KCTD12, YWHAB, PCCA, CTSG, TENT5C, MCM2, HYPK, UBE2J1, RPL9, DDOST, PSME1, MAP4K4, CD7, NDUFC2, AP1M1, FNDC3B, SLC38A10, CNRIP1, CNPY2, DARS1, MRPL22, SEC31A, ANXA2, GHITM, JAK1, CLIC4, RAP2B, CNTRL, OCIAD1, PTK2B, POLR2F, SEC11A, EEF1D, ARPC4, EIF4A1, PSMD1, RAD50, WARS1, POLR3B, NOP10, CLTA, PDHB, EIF4A3, CALM1, S1PR1, ARHGAP39, FBXL14, KIF15, MRPL12, CD247, MIS18A, SLC30A5, RUVBL1, SAMD9, CDCA5, ERH, RAB24, HACD2, HLA-DQB2, PSMA7, CYCS, BCL2L11, MAP2K1, BIRC5, B4GALT3, IRF8, EMC6, CHCHD3, PRKN, TRIT1, CHMP3, ATP6V1B2, SOCS2, SH3KBP1, RAB30, RALGAPA2, CD164, FAM111B, AIMP2, ATL3, GOT2, GPAA1, ATP6V1D, HCK, OLA1, N4BP2L1, IRF1, PLCB2, STX18, CD2AP, PSMC1, KLHL31, ORC1, SRPRA, ITGAM, HSP90AB1, TXNIP, SLAMF6, PPP3CA, ALG5, SNX2, CLPTM1, DDIT4, PCMT1, PSMD11, UBL4A, TXNDC5, AIFM1, ADAP2, BAZ2B, STIP1, RUNX1, RNF10, AP2A2, LY6E, PCNT, SH3GLB1, RPL12, RPN2, RABGGTB, SLC25A12, DIS3L, DUSP1, PIGK, ARID3A, ZZEF1, RAB5IF, SYNCRIP, MYL6, RPS6KA3, PSMB2, DUT, MYOF, TOP2A, MRPL13, HYOU1, CEBPE, CCNA2, VAMP8, KLHL8, SLBP, APPL1, IL18RAP, TM6SF1, RFC3, CD3E, FLT3, CSNK1D, OGDH, TMCC1, UFM1, FANCG, MYO9B, PRTN3, MRPS21, ENY2, WDR83OS, TSR1, FAM219A, TBC1D9, NT5C3A, SLTM, SPMIP1, NUTF2, SLC15A4, RPS16, PGD, EOMES, CCNE1, GLE1, IER5, MAT2A, GMPR, CMSS1, CAPZA1, PSMD8, GMFG, CDKN2D, BET1, INPP1, GFPT1, ADA2, PINK1, COXFA4, AP3B1, NDUFB8, TALDO1, LCK, EIF3F, NELFE, SDAD1, RACGAP1, EFHC1, PPP1R12A, TCIRG1, MACF1, ADGRG3, IMMT, RPL6, TM7SF3, LETM1, CD48, ARPC2, TM9SF2, PNMA2, EIF2AK3, MARCHF7, LEF1, TMEM126A, TEX261, SLC35A2, CCT3, TKT, CTSA, RAB7B, NCAPD3, RFTN1, CCT8, AURKB, CCDC34, MGAT1, GMPPA, PSME2, SDHD, DNAJC2, SEC61B, PDIA3, RANGRF, ANKRD54, HDLBP, ZFP36, EIF3I, ENO1, HLA-DMB, ACTR2, SKAP1, DAZAP1, SKP1, CLK1, RPS28, PLK4, GADD45GIP1, PSME3, CHD3, BIN2, UTP11, NDUFAF2, PDIA6, TBCD, EVL, TIPIN, CCT4, SRSF7, RNASEH2C, DNMT1, SBNO1, RPL24, CHD9, GPATCH11, PSMD6, GOLGA4, CD320, NDUFB10, SAR1A, PDCD10, CAT, MRPL27, ANLN, MALSU1, AMPD2, HEXB, MYL12A, AIF1, NANS, CDC6, CFP, TOMM22, SPI1, CAMK2D, DENND4A, PLEKHO1, SEM1, CADM1, SRSF1, NDUFB9, NTAQ1, MRPL11, TIMM10, RPS7, TEX30, CDC50A, PSMC4, PTX3, PSMB1, HERC1, MS4A1, GOSR2, EMC4, AOAH, GART, REEP3, RGS18, CLSPN, SRGN, ARID4B, CD9, ZNF207, GABARAP, STXBP5, LAPTM4B, ARHGEF1, KCTD11, RPL10A, MIX23, FAM117B, MTCH1, PGK1, CNDP2, IL6R, SRP54, MLLT10, CREB3, HSP90AA1, SORD, CD82, IL16, WDFY3, ATP5F1C, PRAM1, LGALS3BP, SNX10, HIKESHI, NDUFS7, MCM7, GRK6, SSB, NR4A2, MGAT2, SAP18, TMBIM6, TRIM22, CDT1, RGCC, SLC25A11, SKIC8, CD86, CYBB, ELOB, ACLY, SMIM11, COPA, NDUFB1, SSR4, TMED9, CCNL1, SNRPF, EBNA1BP2, ATP5F1B, PNISR, RPN1, JPT1, SERBP1, ISOC1, BBX, MRPS26, PDCD4, CINP, TUBB, AP1S2, RBBP7, CKB, RFLNB, RSRC1, CCM2, REXO2, TPRKB, RAN, DOCK2, MRPS33, SEPTIN7, G3BP1, BIRC2, TMEM39A, RNASEK, RWDD4, PRCP, IMP4, TUT4, CD22, SF3A3, CCND1, MICOS10, TRAT1, ASPH, ZDHHC14, MEF2C, KIF14, CMPK1, HADHA, CMAS, AKR1B1, HK1, BLTP3B, NSD2, NME2, MINDY2, MRPL53, RPS5, COMMD7, NCK1, RPA1, RPL7, SPTSSA, BUB1, BCAR3, PCBP1, ADSS2, TMCO1, HNRNPC, MRPL20, BASP1, TAX1BP3, JUND, LRP1, TMED3, NDC1, GSDMD, VDAC3, DKC1, NFE2, CSNK1A1, VPS37B, TNFAIP8, IVNS1ABP, THYN1, MYO1G, S100A12, VASP, MTRES1, PURB, CENPN, HNRNPD, JUNB, PCNA, EBAG9, GUSB, PLCL2, SARNP, OSTC, HMGB2, AACS, NOL7, DIAPH3, FKBP11, CARS1, DNAJC25, RAB11A, MRPL58, LMAN1, TARS1, PRRC2C, SCO2, NDUFAB1, SLA, GINM1, C1orf54, VIM, PTPRJ, PPCDC, PSMD2, PER1, PTPN12, MED12, COMMD6, FKBP2, GSPT1, CELF2, TMED2, MSL1, PRP4K, RPL4, RNF130, SLC17A9, MEN1, LYN, PRMT1, HK3, SUCLG1, SERPINB1, RAPGEF2, ITGB1BP1, MAN1A1, IFI6, RBIS, SNX3, RBM8A, DBNL, EIF3H, EDEM1, PLXNC1, PSMD3, GALNT1, PTPN18, SMCHD1, TCN1, WFS1, USO1, PSMG3, ATP5PO, CDA, SNRPA1, GTPBP4, NCF2, SRP68, RABEP1, ARFGAP3, NDUFA8, OSTF1, RAC1, REEP4, RAB32, C8orf89, MDH1, ATRX, TMF1, ERP29, PYCARD, TMEM214, RRM1, EHBP1L1, SPG21, CALM2, SPATS2, HSPA9, NUDT5, IFNGR2, MED21, PSMA3, UBE2E2, NUP35, PTAFR, ERLEC1, NPY, ARL5C, RHEB, TMEM167A, AHNAK, ST6GALNAC2, PPA2, HAT1, COTL1, SDHA, NUF2, PTP4A2, ARL8B, ASCC3, SLC35B1, TMEM219, PAK1, ITM2C, C1orf74, LSM6, GMNN, MRPS15, NCF1, SDF2, HNRNPL, ARAP2, DGKA, CEP63, DDX21, EDEM2, MCOLN2, GBA1, EEF1A1, RPS6KA1, HSPA5, TRAF3IP3, PTDSS1, RTN3, METAP2, DDX39A, TRAP1, PROB1, PRDX4, ACTN4, DNAJC3, RAD23A, MBP, SEPHS1, SPCS3, EIF5, RPL36A, DDX1, AHCY, EWSR1, MYDGF, MTHFD1L, CD8A, UQCR11, EI24, CD47, KLF7, PFDN5, ST14, SLC30A7, MAFG, MNS1, SEC63, GLUL, RCSD1, KLHDC2, MACO1, SNX7, ITGA4, DDB1, SYNE2, NAPSA, ELL2, VCL, NDUFB3, MRPS18A, TP53RK, SRP72, CLNK, H2AC21, MCTP1, CENPK, NFAT5, NARS2, ZRANB2, VTI1B, ZEB2, GNB1, PDCD5, CD44, NDUFB2, DDX27, PDHA1, ZNF366, CENPH, SFMBT1, USP1, ANXA7, PRR13, HNRNPH3, LGMN, LYAR, PSMC3, ARID4A, MCM4, STRBP, RPL23, KLF6, PRMT5, ELMO1, ANXA5, DYNLT3, ERO1B, OAT, FCGRT, PHF10, LMO4, SLC25A3, SORT1, CHCHD2, PRKCH, PDE7A, ETS1, STOML2, IRF4, ARL4C, ATF4, SEC24A, DNAJC1, CACYBP, PPP4R1, ASF1B, DNAJC15, PRMT2IP, GAR1, LAPTM5, RPL22L1, LAMTOR3, RPS20, ADI1, YWHAQ, MRPL39, PUF60, NFE2L3, PCNP, BCAS2, CD53, NAP1L1, PTP4A1, PNRC1, NCAPH2, ATIC, FAM32A, MYBPC2, MYO1F, ARHGAP25, TNFRSF1A, KBTBD11, AGPS, GDI1, IL21R, BCAT2, CD2, KRTCAP2, PREX1, LRRK1, PLD3, ZBTB38, SLC11A1, CDADC1, NDUFV1, MDFIC, UBE2S, RBM25, UBE2Q1, ACADSB, CTSD, PARK7, MATR3, TBXAS1, RPL15, GLIPR1, STOM, KDELR1, GPX1, JUN, ISCA1, BCAP29, BATF3, MCM6, RRBP1, CSDE1, RNASEH1, EMC2, NDUFS6, MLEC, NXT1, RNASE6, ITGB3BP, GOLIM4, BPTF, LMAN2, TMED10, SQOR, KIFC1, ENTPD5, RPL28, SMC3, CALML5, SAP30, MYH9, OSBPL10, UBR5, DEFB1, SELL, LSM12, KIAA0040, HSPE1, CHMP2A, CD96, TNFRSF17, RPS14, BCL11A, FOXN3, JCHAIN, SEC62, C1orf162, S100A4, GCSH, PLAC8, FGR, PLAA, SAR1B, SLC1A5, TMBIM4, TPI1, REXO5, GIMAP8, POP5, LYPLA2, NIBAN1, RNPS1, CEP295, SLC38A5, LRPAP1, GPD2, NAA10, MTX1, NEURL1, IL4I1, XCR1, PREB, SCAPER, OGFRL1, CCT5, PRSS57, MND1, TM9SF3, GPSM3, BZW1, SPTBN1, MYBL2, ITGAD, OXR1, TXN, CCT2, DYRK4, RBM12, DDX3X, CPNE3, PSMB5, TRABD, DHX36, GPAT4, PHIP, WDR1, TLR2, CD69, TTC27, SEC24D, ATP5F1D, ARHGAP5, STT3A, FAM120A, ZWILCH, COMMD1, ATP1A1, KATNA1, PSMB7, SEC23B, DERL1, CCDC50, DOCK8, PNN, TNFSF13, FAM3B, ERGIC3, TLR7, GORASP2, SAT1, DSTN, SIPA1, FH, LRRFIP1, COPB2, ARGLU1, PECAM1, TRIO, CCND2, TOB2, PSMC5, GIMAP6, SMIM19, RBM5, NUGGC, TMEM131L, RRM2, ATP5IF1, UBE2C, ANXA1, NDUFV2, ZAP70, PARL, NCKAP5, KCND2, SDF4, SEC61A1, POLE4, PPM1G, NDUFA12, MCPH1, AURKAIP1, SELENOS, PA2G4, PLBD1, BANF1, PSTPIP1, FCRLA, ARPC1B, CREB3L2, RESF1, RPS11, DDX24, UGP2, AARSD1, CERS2, PHYHD1, MIS18BP1, RBM42, TMEM256, CDKN2C, EIF2S1, TPM3, ECHDC1, CAPG, ARLN, SPAG5, FNTA, ACO2, CASP6, HSPA8, DDX39B, UQCC2, CCND3, CIAO2B, HSBP1, SND1, RPS23, DOCK5, NGLY1, GRB2, IFT20, STX2, BRI3BP, LTA4H, TSLIG3A, FAM107B, SAMM50, POU2AF1, NDUFAF3

Column: ADVS-12-2413819-s001.xlsx-Stomach-gene
Genes (1760): RNF10, CADM1, H2AZ2, RER1, ADIRF, CTNNA1, VMP1, MACROD2, NPC2, CD96, CMTM5, MYOF, EFEMP2, GYG1, ACTG2, SNX32, SNCA, SLMAP, LAMA2, EIF4EBP3, FNDC3B, SRRT, CBX6, LY6E, GMFG, HLA-DQB2, ATP5PO, SNRPB2, YWHAQ, RRAS, CCT3, MYO5B, PRKCH, DUSP2, SLC16A10, SLC39A10, ATP6V1C2, RANBP1, SP100, GRN, IGFBP6, ERP29, ATP5MC3, MCM6, WIPF1, FILIP1, MEIS1, LRP1B, ETS1, EPHX1, NOP9, CDC42, DNAJB1, INPP4B, GLS, CD9, RPLP2, RPL9, TAGLN2, PLEK2, CDO1, ICOS, GPR88, BCAM, GRB10, MACROH2A1, CNRIP1, IGFBP7, CTSB, LTB, RHEX, PRXL2A, STIP1, ASAP2, ANXA6, KIT, TNFRSF12A, NDUFS5, CNPY2, MAP1B, TPM2, HK1, OAZ2, TPI1, GPI, CFTR, NEDD8, ERRFI1, MGP, MAP2K1, CLEC14A, TLN1, ZFAND5, TBC1D9B, HADH, CTSH, CENPH, TAGAP, GPX3, FSTL1, BCAP29, ADGRV1, LUM, LAP3, NDUFB5, RAB24, RAC1, TENT5A, SLC25A11, BMP5, NGDN, DOP1B, S100A13, CBLB, GAR1, CIAO2B, CBR3, IER3, MOXD1, SNRPA1, RPS16, ZBTB16, IFI30, ACKR3, GALNTL5, TIMP3, CCDC71L, NFKBIZ, MRPS11, HPGDS, RARS1, NASP, ITIH3, CKB, PTPRZ1, NCKAP1, SLX9, EIF1B, CKAP4, GATA2, COL1A2, IL7R, MMRN2, P4HA1, LDB2, PRKCB, SLC29A1, WDFY3, HSD17B2, SCP2, FGL2, SCO2, FOSL2, BTK, KBTBD11, WBP2, CD74, RCAN2, DDIT3, ZBTB38, ENG, EIF1, NR2F1, DSE, EDF1, COL6A1, NCOR1, ITGB1BP1, LSM6, NUDCD2, DPT, RPS26, SIPA1L2, MTUS1, UBE2T, PSMA7, CDC123, SPC25, INTS6, FN1, ILF2, TSPAN13, FLNC, MTLN, UCHL1, CPQ, UFD1, ELMO1, RALGAPA2, SDC2, CD44, TLR4, BOC, UQCRC1, RBPMS, AMIGO2, ADRM1, P2RY14, NRN1, FZD1, MXRA8, ITSN1, DLG2, TSHZ2, SDK1, SFRP1, ISLR, DNAJC21, LCK, STEAP4, TTLL7, TNC, PSMG1, CLINT1, GPRC5B, TAGLN, SCD5, ZBTB22, RARRES1, CASP6, PCOLCE, TAX1BP3, QKI, UBE2I, LYST, SCARF1, PHYHD1, RPL15, PTPRF, APEX1, ATP5F1A, FLNA, SECISBP2L, PRDX2, CCPG1, EIF3J, PPP1R10, S100A16, C8orf89, SNX5, RAB5C, COL12A1, PSMG4, CAMLG, HSPA8, CAPZA1, JUN, HSPA12B, SLC2A1, GCSH, AEBP1, MMRN1, CAPNS1, RCN1, TCF4, HSPH1, MICAL1, DDX39B, SGIP1, SMS, LGALS1, PTP4A2, SLC40A1, SNTB2, RBMS1, GJA4, TSNAX, ERP44, MTURN, CNDP2, ARHGAP25, PPP2CA, SLC35B2, XTBD1, UACA, SGK1, RPL37, CNN3, CCDC141, MPZ, MDH1, SULF2, MATN2, SORT1, CXADR, VDAC2, CTSS, TMEM165, DHPS, COL8A1, SMC4, RPS13, NDUFB6, SOX17, SRSF3, BIRC3, NET1, IFNGR2, BCAR1, CYBA, AMPD2, RPL23, SH3GLB1, ERGIC3, EDEM2, IL34, A4GALT, PEPD, KCTD10, KGD4, EMC6, GRK3, FIGN, NDRG2, CAP1, MRPL12, JMJD6, DES, KHDRBS3, COX5B, NXT1, ZEB2, STK38, SWAP70, AP2A2, SNAP23, STBD1, HAT1, GINM1, RAB44, TSFM, CRIM1, RPS6, PRKAG2, LDHA, ANKRD10, PFDN5, EPCAM, CFI, KLF6, PIK3R1, SORL1, MYO1E, IL6ST, NDUFA9, KRT15, IER2, OMD, HTATIP2, NME2, LCP1, PROCR, NENF, FYB1, YBX3, SNRPC, SERBP1, EBF1, EPB41L2, MACO1, RGS2, REL, NXF1, MRC1, ARAP3, RPN1, CYC1, UBXN1, TUBB4B, KANK3, PKIG, PDGFRL, EEIG2, ERBB3, CCT2, CALD1, PREX2, CNP, NXPE3, PARP9, IL4R, EFCAB8, MYH11, PREX1, CITED2, CCT7, PLAU, TBC1D8, WDR77, EPS8, EEF1D, SERPINF1, KEAP1, SMARCA5, SMCO4, MPZL3, HMCN2, ADAMTS4, CYTH1, PTPN12, PLLP, C1QBP, BOK, ATP6AP2, CHKB, AKT1, PNISR, SLC35D2, C5AR1, CFP, FAT1, MGLL, PTPRM, OAT, FEZ1, PPP4R3A, OLFML3, SORBS2, PAM, THBD, RPS23, TXN, PPA1, IGFBP2, MYOM1, MSMO1, HLA-DMB, TIMP2, ITM2A, RGS7BP, MYL12A, SDF2, IL18RAP, ANK3, MT3, PTPRE, AVPI1, WARS1, TYMS, MCM7, STK17A, CILP, TLCD1, TMF1, GDPD3, CP, ECHDC2, ATF3, VAPA, DOCK10, F3, ARHGAP15, ITGB5, MYZAP, KRT5, GRPEL1, CD3E, SPARCL1, EGR1, TMEM167A, CTNNAL1, SVEP1, TFIP11, CAPZB, CDKN1C, TMEM45B, RPL24, GALNT1, COL6A2, ENY2, ARPC2, RNASE4, MICOS10, PIGT, STK17B, EYS, MASP1, PLXDC2, MUSTN1, CALM2, MYADM, H2AJ, MRPL27, NHERF2, PSMA3, HNRNPD, HDAC7, ARHGAP29, SLC39A1, MRPS10, FKBP7, TPR, PSMC5, SUPT4H1, ADGRG3, TPM3, AFF1, SERPING1, EHD1, NFIB, EEF1B2, ADGRF5, SERPINB10, FILIP1L, EWSR1, VKORC1, DENR, CHN2, DOCK1, PRKCZ, HMGB2, SSR2, CPSF6, ARHGDIB, HNRNPDL, MS4A2, VWA1, PDCD6, IFNGR1, ACE, UPF2, SFRP5, PMP22, INPP5D, RPA3, PUM3, PDE2A, CYTH2, CLPP, EIF4A1, ARL4C, PSMB1, RPS2, CRYZ, FOS, SKP1, FGF7, NDUFB2, ARPC1B, RBBP6, MARCKS, FLT4, FKBP11, RPS14, NCAPG, HSPA4L, ERG, NAA50, LTBP1, SLC44A1, TRIO, CLIC1, ISM1, CIRSR, STOM, NPTN, SLC2A9, MYOC, CXCL12, BTF3, SACK1G, ATP5F1C, TENT5B, LOXL2, HSPA2, C6orf62, CD200, STAT4, FBLN1, HSP90B1, PPFIBP1, NDUFB1, GJA1, AVEN, UQCC5, TIPE1, TRIP10, PDLIM7, ASPN, MCL1, VCAM1, SAFB, CDH19, ELN, RORA, PPA2, EXT2, MRPL16, SEC62, REEP3, CSF1R, EEA1, STX3, MEDAG, LMOD1, FXR1, IL4I1, SLC44A2, FLOT1, PCNA, SSB, SPTBN1, ROCK2, ALAS1, VASN, RHOH, CD68, EHBP1, NONO, TMED3, LRPPRC, COTL1, THBS1, ABI3BP, MCAM, PSMC3, VBP1, VDAC1, ITGAM, RABAC1, BMP7, PTGES3, CWC25, MYO1B, PTN, CAV1, WDR1, SMAD1, LRP1, NMI, ITGA9, PINK1, ITSN2, TM9SF2, RPN2, CD151, KRT14, SAT1, NCAM2, NDUFA5, CDH13, ADGRL4, HSPB1, TRIM63, TRNP1, VAMP8, USP7, NDST2, MTCH2, BANF1, AHI1, HSPG2, KLC1, MAFB, CCND3, CLDN5, SEPTIN4, MIPEP, IFRD2, GPNMB, MCM3, SORBS3, KCNE3, NAP1L1, UTP11, ATP2B1, RPS12, NFIL3, PSMD1, SAP18, LLPH, PTGS1, ZNF662, YWHAH, UBA2, ISCA1, PACSIN3, PDIA3, THYN1, FAM107A, TSPAN3, CXCR4, SFPQ, PDLIM4, GJA5, BTG3, FAM174B, PPP1R3B, SEC24B, LTBP4, FNBP1, GSS, MAP4K4, ANXA5, CD81, RBM34, CLTB, KPNB1, AZIN1, ATP5PD, NABP1, RHEB, ARL4A, COL21A1, ITGB1, FBLN5, DDR2, ETFB, GSPT1, NUPR1, TINAGL1, SKIC8, TSC22D4, DCN, FRMD4A, RPS5, FLRT2, CTDSPL, S100A6, NRP2, LYAR, SAP30, ABCA6, FIBIN, IRF1, ATP5F1B, PEAR1, RBM25, MAPRE2, HIGD1B, MPZL1, RPS20, HSPB6, EEF2, SEM1, SRPRA, TPT1, NFE2L2, IL33R, RAPGEF3, RPS11, PPL, ARLN, BLTP1, SLC25A4, GPR171, RPL10A, RBM39, S100B, SNRPB, KLF10, ACTN1, COLEC12, TFPI, TMPRSS5, ETNPPL, BGN, RASIP1, CLU, BRD2, RNF26, C12orf57, ALDH1A1, SEC11A, APOA1, SFT2D1, PRKAR2B, ESF1, JPT1, RBIS, FNDC1, FGD2, SUB1, ACTN4, SCCPDH, RSRC2, RBPJ, PSAP, CSNK1A1, SMAP2, AIMP2, EGFL8, CHN1, VCAN, RPL13, ECSCR, PPP3CA, CD302, PLEKHA1, GPBP1, SERTAD1, GPSM2, SHANK3, RHOC, PROM1, CAST, TMED9, THBS2, UPRT, HMOX2, SEMA3A, KIAA1217, DCLK3, MAP3K7CL, MPHOSPH6, KIF1C, CNOT9, RIPOR2, LAMB3, SLC25A5, PRKCA, CACYBP, UBB, COL5A2, PLAT, RPL6, TIMM17A, ZNF503, RAB5IF, CORT, IVNS1ABP, CCT8, HSPA4, ACKR1, ELK4, MTCH1, TOMM20, ACOT13, NDUFV1, PPP1R12A, RELA, PAFAH1B2, ITGA7, RGCC, STMN1, L1CAM, ZFP36, CRYBG1, EPS15, ANXA2, RNASEK, CSDE1, PTPRC, GLIPR1, PLXND1, CAPG, SLC38A2, NRP1, SNAI1, NOP16, DUSP6, DOCK9, ADAP2, RGS13, SET, PSMG3, RASD1, CREM, LGALS3, VCL, RESF1, TBX2, ANXA7, PECAM1, CAPZA2, SOD3, REM1, SEC14L1, RPL27, PTPRCAP, RPS7, TACC1, SSR4, HPF1, FABP4, S100A1, OGFRL1, TEX14, LAMP1, EIF6, PYGL, PDLIM1, ADCY3, ENPP2, LAPTM4B, DENND5A, MNDA, TAF7, SGCE, CPE, MRPL11, KLRB1, LAPTM5, FGD5, JUP, NDE1, RPL22L1, DYSF, PLS3, TCN2, ATP1A1, AIFM1, ADGRB3, SMTN, ADAMTSL4, PKP4, CMTM3, SLC7A2, FAM91A1, IFRD1, RAB13, COG1, TMEM88, AKAP12, CAPN2, ABLIM3, UGP2, MRPL1, HIRIP3, TBCB, PPP2CB, SEPTIN7, UQCC2, PABPC1, HTRA1, PRDX4, LMNA, HSPE1, CCNI, MFAP4, EVL, PTPN13, GSN, SEPTIN11, RPL26, MIS18A, FLRT1, FBN1, ITIH4, CAMK2N1, CD36, UBE2D2, CLK1, C1QC, ALDOA, KLF7, ITGB4, ZNF521, MAGED2, ENSA, SHISA5, JUND, SSTR3, FAM111B, MORF4L2, TFPI2, SNRPD3, APP, ROBO4, CORO1A, EFEMP1, PRRX1, CRYAB, QNG1, FZD4, WLS, ATRAID, GNPTAB, SLITRK6, HSP90AA1, LGI4, SLC35F3, AIF1, TRA2B, KMT2E, COL5A3, TIPE3, CSRNP1, ERH, STARD13, NAV1, LRP6, KCTD1, ANGPT2, BZW1, TRIM16, PSMA4, NOP53, NDUFAB1, CDC42EP3, CTSF, NOS3, RUNX1, GOLIM4, GLB1, DDR1, UTRN, S100A14, SEMA6A, LYVE1, CDK2AP2, AMOTL1, KCNMB2, COL1A1, RELN, PPID, FXYD3, RAB32, PDLIM3, LRRC1, TLR2, TRAT1, RBCK1, GADD45A, RALA, ACTL6A, RPL13A, DYNLT1, SMARCA4, TSPAN31, NUCLEOLIN, RFTN1, ALCAM, NUDT5, MYLK, GIMAP6, HNRNPA1, MYBBP1A, GJB2, ANXA1, ALOX5AP, TGFB1I1, CEP85L, DPP6, EGFLAM, NDUFS7, HTRA3, NDUFB3, KDR, BACE2, AK2, C1QB, PDCD6IP, URB1, CTNNB1, LAMA4, ATP1B1, STARD3NL, HDAC9, VAMP5, HLA-DMA, SOX2, ATP5PB, ARHGAP10, SOCS2, RALB, VEGFD, SCARB2, IMPA2, TMX2, ARPC3, CA2, IMPDH2, MARCHF7, TXNIP, LIMD2, CAP2, LRRN4CL, CCND1, SEPTIN8, FAP, PRSS23, ENHO, CD3G, NCAM1, NDUFA1, SF1, PCNP, CCR2, CALM1, NR4A1, COL28A1, BID, ILK, TSPAN15, PPP1CA, BNIP3, SPON2, DAAM1, ECM1, CYB5R3, FXYD6, GNG11, TP53, SLC25A39, PITX1, ABLIM1, SORCS1, PCSK5, SPARC, ZC2HC1A, RNF130, DLL4, TUBA1C, HNRNPA0, PLAAT2, SF3B1, DPYD, LAMC1, TGFBI, ADAMTS1, MRPS6, DDX5, ELK3, MAPK13, SRSF5, RETREG1, HNRNPR, CAVIN2, PPP1R15A, IFITM5, KANK1, TBC1D4, EIF5, RAB38, SNX9, PDHB, GRID2, CCDC34, GAS7, SLC27A6, PUS7, ZFYVE21, QSOX1, GRB2, FERMT2, ATP5IF1, HERC1, SLC39A6, RFTN2, OSMR, CCT6A, HNRNPC, MAT2A, GMNN, NUSAP1, PIK3R6, DDIT4, KTN1, SRP14, DDX39A, AOAH, HNRNPK, ADGRE5, DUT, KCTD11, CTSK, FGFR1, ICAM3, IGFBP5, TRIP6, TNFRSF6B, TBK1, SLC15A4, GIMAP8, TOPORS, RGL2, ECI2, ACSL4, TUBB, PARK7, PLVAP, LRPAP1, ZSWIM6, MCUB, SLC22A3, GLRX3, TENT5C, CLASP2, CD2, GSTO1, ESYT1, BIN2, CDC42EP4, UAP1, SLBP, CCDC91, RPL4, TRAP1, HAPLN3, BCLAF1, MGST3, MAP3K6, PPP1R14A, SFN, ARF6, RPL28, RPL35A, SRSF7, JAM2, ADD3, MEA1, MRPL52, S100A4, CCDC152, EDNRA, APLP2, S1PR1, EFNA1, ARID4B, ENO1, LMBRD1, TOB1, FBXO7, RRM1, PSME1, GPR37L1, SLC3A2, PLPP1, MACF1, P4HA2, CXXC5, PPP4R1, ITPRIPL2, ETS2, CXCL16, EIF3D, GADD45G, PCBP1, CHMP3, FAM110D, CCAR1, VIPR1, GRAMD2B, RPS28, ITM2C, XBP1, ENAH, PRDM8, CD63, THOC7, PSMA6, BAG3, ECM2, PDK4, EEF1A1, MYC, CREBZF, LPXN, PAPSS1, DEPP1, COL3A1, GADD45B, GPCPD1, SYTL2, HYAL2, HES1, PSMB10, DUSP1, RAN, TMEM176A, TCF21, RBM4, P4HB, PNRC2, FRY, ADAM23, WNT10A, MICOS13, PRR13, TMEM140, NANS, NOP10, PON2, ALDH18A1, ETFA, MAD2L1, SHISA4, KIF5B, RPS27L, RCSD1, MYL6, CGGBP1, RSU1, C1R, ARHGDIA, CYCS, CAPNS2, SYPL1, MYL12B, AURKAIP1, SSR1, RPS19, TK1, ATP1B3, CMTM7, RIPOR1, RTN3, GJC1, AGAP3, CRISPLD2, IFI6, CAVIN3, ACBD6, ABCA9, SYBU, CPXM2, CTSA, LTBP3, MASP2, LAMP2, ARHGAP21, SLIRP, ARL6IP5, CYP39A1, SRRM1, GLO1, BCAS2, EIF3I, FCER1A, PPP1R12C, ACAT1, MRPS14, PTK2B, DTX1, CHMP5, FABP5, MDH2, TTC9, CLCA2, NPR1, SEC61B, EBNA1BP2, IER5, CD47, MAP3K5, COL4A1, DTX2, AFAP1L2, LOX, ANXA3, CTSW, JUNB, WDFY4, TANC1, DDX3X, NID2, MESD, MECOM, EIF4G2, MAFF, COL17A1, TAOK3, NIBAN1, MYH9, TNXB, MCM2, RPL22, SLIT3, NDUFA8, GAS6, EID1, ASPH, PLBD2, EGFL7, MEIS2, PLSCR4, HSPA6, SERPINH1, C5AR2, NUCB2, RALGAPA1, SYS1, CCDC88A, SSPN, KDM1A, HEXIM1, RBM8A, SELENOH, ACTA2, RBM44, RRBP1, TM4SF1, COX20, UBAP2, TUBB6, KCNMB1, CCT5, DHRS7, HNRNPF, PTGS2, FBLN2, METAP2, SCARB1, APBB1IP, ALDH2, CENPC, RCC1, CPNE3, GHITM, NR4A2, FAM167B, HSP90AB1, NDUFA10, MMP28, COL4A2, ADK, HOOK3, APOLD1, MIX23, ATIC, CD53, RRAD, PRKAR1A, HNRNPH3, CPVL, AKR1B1, PLPP3, PDCD4, PTGIS, GRB14, YPEL3, GUCY1B1, HID1, MAF, ABCA8, VAT1, CDC50A, RGS5, TSPO, ANKRD17, CCN1, NOP58, STAB2, FAM43A, SPTSSA, CKS2, PLEKHO1, ENDOD1, FAM107B, DNAJA1, TBXAS1, AKAP7, NDUFB9, GLUL, CRK, GPX1, TIFA, LAMB1, SPMIP1, LPP, STOML2, PRKD1, VWF, SPTY2D1, MBOAT7, GFPT2, SDHA, CHD4, APOE, PSTPIP1, ADRA2A, YJEFN3, PSMB5, LTA4H, NUP50, SYNPO2, MRTO4, MBP, NOC2L, MPDZ, TPST2, LUC7L3, IMP4, MYH10, YWHAB, COL6A3, PLOD2, CCNG2, SH2D3C, PTP4A1, UBE2B, TMEM59, CDIPT, RPL7, PSME2, NT5C3A, DOCK8, DDX55, CCND2, JMJD1C, MSH2, TMBIM6, HNRNPM, NUTF2, COXFA4, EMILIN2, ANP32E, GNAI1, NFIA, C1orf54, ARHGEF3, SNX2, CD82, GOT2, RRAGA, RNASE6, MAPK6, TKT, SNRPF, VIM, PIK3CD, RPS9, ST3GAL4, BPTF, HSPB8, RPL12, TSLIG3B, CTSZ, ADI1, CWH43, ZNF326, LMO4, CLIC4, AHCY, ZBTB20, AKAP19, C7, TRIT1, RPL19, CCDC50, PTER, GAS1, SESTD1, CCDC80, COX17, COMMD1, PNRC1, FZD7, OS9, CLEC3B, EEF1G, GNB1, SCN7A, MEF2A, FCGRT, LAPTM4A, GOPC, CHD9, SRSF1, CTSD, ARHGAP30, TUBB2A, PFKL, SYNE2, GSTA4, FAM162A, CYSLTR1, PALLD, BEST1, CNN1, LMCD1, NELL2, EDNRB, FAM162B, CD93, PAFAH1B1, SULF1, RRP36, PDHA1, EIF4E, HDGF, PTPN2, PLEKHA5, FRMD4B, C16orf54, DNAJB4, ITIH5, REXO2, NMNAT3, TAF15, TXNDC17, CD69, MTHFD1, PHLDB2, EVI2A, CCNL1, SYTL3, CALR, PEBP1, MTSS1, TPPP3, NAMPT, FYN, GPX8, PLP1, RXRG, ARID4A, COQ10B, VSIG4, ADA, SHC4, COX5A, UTP6, CNTNAP2, SNX3, IQGAP2, COL16A1, SLC25A3, COL14A1, PCF11, KCNJ8, SDCBP, NHP2, EIF1AX, AHNAK, ESAM, DNMT1, PGM5, TOX4, LGMN, AGA, DTNA, LSM3, IGF1, ANAPC16, ANGPTL4, GUCY1A2, CRIP2, HEXB, PSMB6, SPINT2, SRP19, RAB11A, QDPR, PALMD, NRDC, DSP, STAB1, KCNJ15, SKAP1, EXOSC7, NECTIN3, MFGE8, ADGRL3, RFLNB, DEFB1, PPP2R5A, PDCL3, RHOJ, GARS1, EIF4EBP1, NEXN, HIBCH, AFAP1L1, TUBA4A, SON, EHF, SDF4, TJP2, EXOC6B, DUSP5, CTSC, SLA, GDI1, OGN, FBL, SPRY1, NFKBIA, DEK, LANCL1, KCTD12, AP2M1, SEL1L3, IDH2, ATP2A2, NDUFB10, SRPK2, PCOLCE2, PRDX5, SNRPA, DPYSL3, EZR, HDC, LRRFIP1, ANKRD28, SRGN, NUCB1, PTGER4, DSTN, LMAN2, MRC2, KARS1, OGDH, SOX18, TOP1, PLK2, VAV3, OSTF1, SLC22A17, PLTP, GDI2, PAIP1, HSPA9, PGRMC1, PHB1, C1S, PPM1A, BTG1, ZC3H10, ARFGAP3, TMEM51, TSC22D3, MRPL39, OAZ1, COL18A1, SH3BGR, MMP2, CAT, CCN3, RRP1B, UQCR10, RBBP7, SOCS3, CAMK2D, SLK, TOB2, STAT1, OSBPL9, GIT2, MYCBP2, MYO6, PHACTR4, KLF5, UQCR11, SMARCD3, GFRA3, MINDY2, TUBA1B, COPS9, MRPL20, SLC49A3, PDIA6, MARK3, SDHB, ARF4, THBS4, MEF2C, FAM234A, SURF6, ACP1, SQSTM1, LCP2, TIE1, RGS1, URI1, TCP1, TRAF3IP3, FARSB, TNS2
